Source: Rummagene, which extracts columns of genes from supplementary tables. Genes are given as human symbols even where the study used another organism, and not in the table's order.

Genes (26): AANAT ADORA2A ARNT ATF4 AVP BTG1 CBX3 CHD9 CIPC CREB1 CRTC2 CSF2 DAZAP2 DRD3 EIF4G2 EZH2 FBXW11 GHRH GSK3B HCRTR2 HELZ2 HNF4A HSPA8 IDI1 KCNA2 KDM5A
Column: sj-pdf-1-sci-10.1177_00368504261486188.pdf-0-circadian_rhythms-related_genes

Genes (17): ACACA ACSL1 AKT1 CPT1A CPT1B ERN1 INS INSR LEP LEPR PRKAA1 PRKAA2 PRKAB1 PRKAB2 PRKAG1 PRKAG2 PRKAG3
Column: sj-pdf-1-sci-10.1177_00368504261486188.pdf-0-insulin_resistance-related_genes

Genes (30): MAPK8 MEF2D MTOR NAMPT NCOA6 NLGN1 NPAS2 NR1H3 NTRK3 OPRL1 PER1 PIWIL2 PPP1CA PRF1 PRKG2 PROKR2 PTGDS RBM4B RORB SETX SIK1 SKP1 SPSB4 SUMO1 TARDBP THRAP3 TOP2A TYMS UCP3 USP9X
Column: sj-pdf-1-sci-10.1177_00368504261486188.pdf-1-LEP

Genes (30): AGPAT2 AKT2 APPL1 BSCL2 CD36 CEL CNOT1 EIF2AK2 GATA6 GCK HNF4A IRS1 IRS2 MAFA MAPK8 MICU1 NSMCE2 PIK3R1 PLAAT3 PPP2CA PRKAG3 PRKCZ PTF1A RPS6KB1 SLC2A4 SMPD3 TNF TNFRSF1A TRAF1 ZMPSTE24
Column: sj-pdf-1-sci-10.1177_00368504261486188.pdf-1-PDX1

Genes (30): ADA ADRB1 ARNT2 ATF5 AZIN1 BTRC CCAR2 CHEK1 CLDN4 CREBBP CRTC3 CSNK1D DBP DHX9 DRD4 ELOVL3 F7 FBXL22 FBXW7 GHRHR GSTM3 HDAC1 HERPUD1 HNRNPD HTR7 IL6 KCND2 KLF10 LGR4 MAPK9
Column: sj-pdf-1-sci-10.1177_00368504261486188.pdf-2-ZFHX3

Genes (29): ABCC8 ALMS1 BLK CDKN1B CIDEC EIF2AK3 HERPUD1 HNF1A INS INSR INTS9 KCNJ11 KLF11 LEP LEPR LIPE LMNA NEUROD1 PAX4 PDX1 PIK3R1 PLAGL1 PLIN1 PPARG SESN1 SGF29 STAT3 TRIB3 XRCC4
Column: sj-pdf-1-sci-10.1177_00368504261486188.pdf-2-ZFP57

Genes (30): ADCY1 MTTP NCKAP1 NCOR1 NMS NPS NR2F6 OGT PARP1 PER2 PML PPP1CB PRKAA1 PRMT5 PROX1 PURA RBPMS RORC SF3A3 SIN3A SLC6A4 SREBF1 SUMO3 TBL1X TIMELESS TP53 UBA52 UGP2 UTS2 ZFR
Column: sj-pdf-1-sci-10.1177_00368504261486188.pdf-3-METTL3

Genes (30): ACVR1 AK4 CCDC86 CD4 CDK1 CREBRF DBP FRMD6 GADD45A JUNB KLHL24 LRRFIP1 MMP11 MNDA MPDZ MT1X NAB2 NFIL3 NUPR1 PDK4 PKD2 PPRC1 RALGDS RARG RERE RGL1 SERPINE1 SKIL SNTB2 SOCS3
Column: sj-pdf-1-sci-10.1177_00368504261486188.pdf-3-UBE2H

Genes (30): ATG7 BHLHE40 BMAL1 CARM1 CDK1 CHRM1 CLDN5 CREM CRX CSNK1E DDB1 DNAJA1 DYRK1A EP300 FAS FBXL3 G0S2 GHRL GSTP1 HDAC2 HIF1A HNRNPU ID2 JUN KCNH7 KLF15 MAGED1 MC3R MTA1 MYBBP1A
Column: sj-pdf-1-sci-10.1177_00368504261486188.pdf-4-AGRP

Genes (28): ABCA1 ADRB3 BYSL CCNG2 CLMB DUSP6 ETFBKMT FBXO45 FOSL1 GAB1 HMGB2 NOCT NOP58 NOPCHAP1 NR1D2 PIK3C3 PPAN PTGES PTGFR RSRP1 SIX5 SPRED2 SPSB1 SRR SYNJ2 TAB3 TCTA TXNIP
Column: sj-pdf-1-sci-10.1177_00368504261486188.pdf-4-B3GALT2

Genes (30): ADIPOQ AHCY ATOH7 BMAL2 NFIL3 NOCT NPY2R NR3C1 OPN3 PASD1 PER3 PPARA PPP1CC PRKAA2 PROK1 PSMA4 QKI RELB RPS27A SFPQ SIRT1 SLC9A3 SRRD SUV39H1 TBL1XR1 TNFRSF11A TPH1 UBB USP2 UTS2R
Column: sj-pdf-1-sci-10.1177_00368504261486188.pdf-5-NCOA1

Genes (17): B3GNT2 BHLHE40 CCL2 CCL7 CDR2 EREG HMGCR HMOX1 IER2 MAK16 NOP56 PHLDA1 SLC25A28 SLC2A1 SRXN1 TUBB2A TUBB6
Column: sj-pdf-1-sci-10.1177_00368504261486188.pdf-5-AK4

Genes (30): CARTPT CDK4 CHRNB2 CLOCK CRH CRY1 CST3 DDC DRD1 EGR1 ERC2 FBXL12 FBXL6 GFPT1 GNA11 H2BC15 HDAC3 HLA-DMA HOMER1 ID3 JUND KCNMA1 KLF9 MAGEL2 MED1 MTNR1A MYF6 NCOA2 NGFR NONO
Column: sj-pdf-1-sci-10.1177_00368504261486188.pdf-6-BHLHE41

Genes (30): ADORA1 AHR ATF2 ATR BTBD9 CAVIN3 CEBPB NRIP1 OPN4 PAX4 PHLPP1 PPARG PPP1R3C PRKCG PROK2 PSPC1 RAI1 ROCK2 RXRA SFTPC SIRT6 SMARCD3 STAR SUV39H2 TGS1 TOB1 TPH2 UBC USP46 VAPA
Column: sj-pdf-1-sci-10.1177_00368504261486188.pdf-7-NR1D1

Genes (30): CPT1A CRTC1 CRY2 CUL1 DDX5 DRD2 EGR3 ETV6 FBXL17 FBXL8 GFRA1 GNAQ HCRTR1 HEBP1 HNF1B HS3ST2 ID4 KAT5 KDM2A KMT2A MAPK10 MEF2C MTNR1B NAGLU NCOA4 NKX2-1 NOS2 NR1D2 NTRK1 OPN5
Column: sj-pdf-1-sci-10.1177_00368504261486188.pdf-8-CIART

Genes (20): PIGF PPARGC1A PPP2CB PRKDC PROKR1 PTEN RBM4 RORA SERPINE1 SIAH2 SIX3 SOX14 STBD1 TAB2 TH TOP1 TUBB3 UBE3A USP7 WDR5
Column: sj-pdf-1-sci-10.1177_00368504261486188.pdf-9-PDE6B

Paper: PMC13554569
